Gene lists read by software from the paper's tables and supplementary files (Rummagene). Names were converted to human gene symbols, whatever the organism studied; row order is not kept.

Genes (5): TFF2, MCAT, TDO2, MTR, MGAM
Column: JEQ2-54-1383-s001.docx-0-State

Paper: PMC12593302
